Paper: PMC10710514
Gene lists read by software from the paper's tables and supplementary files (Rummagene). Names were converted to human gene symbols, whatever the organism studied; row order is not kept.

Column: 41598_2023_49167_MOESM2_ESM.xlsx-Sheet1-Table_S1_Telomerase_regulation-related_genes
Caption: the Gene set enrichment analysis (GSEA) website (http://www.gsea-msigdb.org/gsea/msigdb/ (accessed on 3, May, 2023)13 (Table **S1**)  Supplementary Table S1
Genes (67): ABL1, ACD, AKT1, ATM, BLM, CCND1, CDKN1B, DKC1, E2F1, EGF, EGFR, ESR1, FOS, HDAC1, HDAC2, HNRNPC, HSP90AA1, HUS1, IFNAR2, IFNG, IL2, IRF1, JUN, MAPK1, MAPK3, MAX, MRE11, MTOR, MXD1, MYC, NBN, NFKB1, NR2F2, NUCLEOLIN, PARP2, PINX1, POT1, PTGES3, RAD1, RAD50, RAD9A, RBBP4, RBBP7, RPS6KB1, SAP18, SAP30, SIN3A, SIN3B, SMAD3, SMG5, SMG6, SP1, SP3, TERF1, TERF2, TERF2IP, TERT, TGFB1, TINF2, TNKS, UBE3A, WRN, WT1, XRCC5, XRCC6, YWHAE, ZNFX1
